Paper: PMC9928940
Gene lists read by software from the paper's tables and supplementary files (Rummagene). Names were converted to human gene symbols, whatever the organism studied; row order is not kept.

Column: 11523_2022_Article_942.nxml--Gene_alterations
Genes (6): IDH1 KRAS MET RET PIK3CA FGFR2
